Paper: PMC9422053
Source: Rummagene, which extracts columns of genes from supplementary tables. Genes are given as human symbols even where the study used another organism, and not in the table's order.

Column: DataSheet2.xlsx-Table_S1-Table_S1_Summary_of_29_recognized_m7G-associated_genes
Caption: Click here for additional data file
Genes (29): AGO2 CYFIP1 DCP2 DCPS EIF3D EIF4A1 EIF4E EIF4E1B EIF4E2 EIF4E3 EIF4G3 GEMIN5 IFIT5 LARP1 LSM1 METTL1 NCBP1 NCBP2 NCBP2L NCBP3 NSUN2 NUDT10 NUDT11 NUDT16 NUDT3 NUDT4 NUDT4B SNUPN WDR4

Column: DataSheet2.xlsx-Table_S2-Table_S2_The_detailed_information_of_DEGs
Caption: Click here for additional data file
Genes (468): ABCF2 ABI2 ADNP AHCTF1 AKAP9 ALMS1 AMD1 ANKRD26 AP1AR APAF1 API5 AQR ARFGEF2 ARHGAP19 ARK2N ASXL2 ATAD2B ATIC ATM ATP13A3 ATP6V0A2 ATR AURKAIP1 BBLN BBX BCLAF1 BIRC2 BLM BLTP3B BLZF1 BPTF BRAP BRWD1 BTBD7 BTRC C21orf91 CAB39 CAD CALCRL CAND1 CAPZA1 CASP8AP2 CBFB CCNB1 CCNF CCNJ CDC25A CDC25C CDC73 CDCA8 CDK13 CDK6 CDK8 CDT1 CEBPZ CEP135 CEP290 CEP350 CEP57 CEP97 CEPT1 CHAF1A CHAF1B CHD1 CHM CHORDC1 CLASP1 CLCN3 CLIP1 CLPB CNOT6 CNTLN COPB1 CPSF7 CRBN CS CSNK1G3 CSTF2 CTCF CTR9 CUL3 CUL4A CUL4B CUL5 DBR1 DCP2 DCPS DDX1 DDX11 DDX46 DDX60 DEK DENND1A DGKH DHX15 DHX29 DICER1 DIS3 DNAJC13 DNAJC16 DNM1L DNMT1 DPH2 DR1 DYNC1LI2 DYNC2LI1 EDEM3 EHBP1 EIF2AK2 EIF3A EIF3B EIF4E ELK4 EML4 EP300 ESF1 ESPL1 EXO1 EXOC1 EXOC5 EXOC6B FAM135A FAM168A FAM169A FAM20B FAN1 FANCA FANCL FAT4 FBXL18 FBXL5 FBXO21 FBXO28 FCF1 FEN1 FGF7 FGFR2 FKTN FNBP1L FOXM1 FOXN2 FRYL FTSJ3 FUBP1 FUBP3 GABPB1 GANAB GAPVD1 GAR1 GATA6 GDAP2 GMCL1 GNA13 GOLGA3 GOLGA4 GPRASP1 GTF2H1 GTF2H3 GTSE1 HAT1 HAUS2 HAUS6 HBS1L HCFC1 HDLBP HELZ HERC2 HERC4 HJURP HMGA1 HMGCR HMGCS1 HNRNPA3 HNRNPH1 HNRNPK HNRNPR HP1BP3 HPS5 HS2ST1 HSP90AA1 HSPH1 IBTK ICMT INPP5A INTS1 INTS6 IPO8 IREB2 KDM3A KHSRP KIF18B KIF1B KIF20A KIF2C KIF3B KIF4A KIFC1 KPNA4 KRIT1 KRR1 LAPTM4A LARP1 LARP4 LARP7 LATS1 LBR LETM1 LMAN1 LMNB2 LRIG2 LRRC1 LRRC40 LRRC8B LTN1 MAP3K2 MAP4K5 MAT2A MBTD1 MCM4 MCM9 MCMBP MDN1 MED14 MELK MFAP3 MFN1 MGA MICAL3 MIS18A MKI67 MKLN1 MKRN2 MON2 MRPL28 MSH3 MTF2 MTHFD1 MYCBP2 MYO1B NAA50 NAT10 NCKAP1 NCS1 NDUFS7 NEK1 NEK4 NEK7 NEMF NFAT5 NIPBL NLE1 NMD3 NOC3L NOL6 NOP14 NPAT NUDT4 NUP133 NUP153 NUP160 NUP54 NUP62 NUSAP1 OGFOD1 OPA1 ORC2 OTUD4 PAICS PAK2 PALS1 PAQR3 PARG PAWR PBRM1 PDCL PDS5A PELI2 PEX1 PGGT1B PHKA1 PHLPP2 PHTF1 PICALM PKNOX1 PLCE1 PLCL1 PLK1 PLSCR4 PMS1 PNPO POLQ POLR3B PPFIBP1 PPIG PPIP5K2 PPP1CC PPP1R12A PPP2R5E PPP4R2 PPP6R1 PPWD1 PRC1 PRDM10 PRP4K PRPF19 PRPF38B PRPF4 PSME3 PTBP1 PTCD3 PTPN11 PTPN12 QSER1 QTMAN RAB35 RAB3GAP1 RAB3GAP2 RAD51 RAG1 RALGAPB RANBP2 RANGAP1 RASA2 RBBP6 RBM12 RBM12B RBM25 RC3H2 RCOR1 RDX RECQL REPS1 REST RFC1 RFX7 RIC8B RNF141 RNGTT RNMT RPAP1 RPF1 RPP40 RRM2 RRP1 RRP9 RSRC2 SART3 SBNO1 SCAF11 SCAMP1 SCAMP3 SEC22B SEC23IP SERBP1 SERTAD2 SESN1 SETX SF3A3 SFPQ SH3GLB1 SHQ1 SIKE1 SIPA1L1 SKIC3 SLC12A6 SLC25A24 SLC2A1 SLC35D1 SLC39A9 SLC4A7 SLC5A6 SMC3 SMC5 SMCHD1 SMG5 SNAPC3 SNTB2 SON SP1 SP3 SPAG5 SPAST SPTLC1 SRBD1 SRSF10 SSRP1 STAG1 STARD7 STRN STRN3 STX17 SYNJ1 TAF1B TBK1 TCOF1 TDG TGFBR3 THADA THUMPD2 TIMELESS TLK1 TMEM131 TMEM47 TMF1 TMOD3 TMX1 TNRC6B TOP2A TOPORS TP53BP2 TPP2 TPX2 TRIM14 TRIM44 TSLIG2 TSN TTLL12 TTLL5 TUBGCP3 TUG1 TWF1 TXLNG TYMS U2SURP UBA5 UBE2Z UBE4A UBFD1 UBL3 UBR5 USP1 USP24 USP34 USP46 VPS13B WDR4 WDR44 WRN XPO1 YES1 YIF1A YOD1 YTHDC2 YWHAB ZBTB11 ZBTB6 ZCCHC8 ZFC3H1 ZFR ZKSCAN1 ZMYM1 ZNF134 ZNF141 ZNF146 ZNF155 ZNF235 ZNF273 ZNF45 ZNF480 ZNF518A ZNF551 ZNF562 ZNF638 ZNF721 ZNF780B ZNF813 ZWINT ZZZ3

Column: DataSheet2.xlsx-Table_S3-Table_S3_Univariate_Cox_regression_analysis_of_the_29_m7G-associated_genes_for_OS_of_LUAD_patients
Caption: Click here for additional data file
Genes (18): CYFIP1 DCP2 DCPS EIF3D EIF4E EIF4E2 EIF4G3 IFIT5 LARP1 LSM1 METTL1 NCBP1 NCBP2 NUDT11 NUDT3 NUDT4 SNUPN WDR4
